Paper: PMC9267936
Gene lists read by software from the paper's tables and supplementary files (Rummagene). Names were converted to human gene symbols, whatever the organism studied; row order is not kept.

Column: ijms-23-07484.nxml--Active
Caption: depression (LTP and LTD, respectively), as well as memory formation and behavioral domains (see **Table 1**)  Molecular players of the skin–brain axis. Involved cell types and their molecular substrates as well as the mechanism of action of molecular substrates, such as cytokines, along the skin–brain axisIL-4IL-13TNF-αTSLP *****IL-1βIL-6IL-18IL-33NT ****CRHSPVEGF
Genes (7): CRH, IL13, IL18, IL4, IL6, TFF2, VEGFA
